Paper: PMC7524721
Source: Rummagene, which extracts columns of genes from supplementary tables. Genes are given as human symbols even where the study used another organism, and not in the table's order.

Column: 41598_2020_72905_MOESM4_ESM.xlsx-RCAS-RCAS_lists_minus_the_negative_controls
Caption: Supplementary Table 2
Genes (1139): AAMP, ABCC1, ABL2, ACADM, ACTB, ACTG1, ACTN4, ADAR, ADGRL3, ADIPOR2, ADNP, ADNP2, AEN, AFF1, AFF4, AGBL5, AGO2, AGRN, AIM2, AKAP12, AKIRIN1, AKT2, ALDOA, ALDOC, ALOXE3, ALYREF, AMDHD2, AMOTL1, ANAPC7, ANG, ANKRD30BL, ANKRD34A, ANP32A, ANP32E, ANXA5, AOC2, AP1B1, AP3B1, APBB2, APH1A, APLP2, APP, ARAP1, ARF1, ARF6, ARGLU1, ARHGEF4, ARHGEF7, ARID1A, ARIH2, ARL6IP1, ARMH4, ARPP19, ARRB1, ASH1L, ASXL2, ATAD1, ATAD2, ATF4, ATG2B, ATOX1, ATP13A3, ATP1A1, ATP1B1, ATP2A2, ATP5F1B, ATP5F1C, ATP5F1E, ATP5ME, ATP5MJ, ATP6AP1, ATP6AP2, ATP6V0B, ATP6V0C, ATP6V1B2, ATXN2L, ATXN7L3B, AUTS2, B4GALT1, B4GALT2, B4GALT5, BACC1, BAZ1A, BAZ2A, BCOR, BEX1, BEX3, BICC1, BLTP3A, BMERB1, BOLA1, BORCS7, BRD3, BRD4, BRD8, BSG, BTBD1, BTBD2, BTF3, BTG3, BUB1B, BUB1B-PAK6, BUB3, C12orf57, C1QBP, C5orf15, C6orf62, CACNA1A, CACNA2D4, CADM1, CALM2, CALR, CALU, CAMSAP2, CAND1, CANX, CAPRIN1, CAPZA2, CASC3, CAVIN4, CBFB, CBX4, CBX5, CBX6, CCAR1, CCDC117, CCDC47, CCNB1IP1, CCNG1, CCNI, CCNT1, CCR3, CCT3, CCT4, CCT5, CCT7, CCT8, CD164, CD2AP, CD46, CD68, CD81, CD9, CDC25B, CDC42, CDC42EP4, CDC7, CDHR5, CDK1, CDK2, CDK4, CDKN1B, CDKN2A, CDR2, CEBPE, CEBPG, CELF1, CENPF, CENPV, CERS2, CFAP92, CFL1, CHAMP1, CHCHD1, CHD2, CHM, CHPF, CIC, CIRBP, CITED2, CKAP2, CKB, CLASP2, CLSPN, CLTC, CMTM8, CNBP, CNIH4, CNN3, CNOT1, COCH, COPS3, COPZ1, CORO1C, COX5A, COX7A2, COX7C, CPNE1, CPSF3, CPSF6, CPSF7, CRABP2, CREBBP, CROCC, CSDE1, CSNK1A1, CSNK1E, CST3, CSTB, CTC1, CTDSP1, CTNNA1, CTNNAL1, CTNNB1, CYB5R3, DARS2, DAZAP1, DBNDD2, DCAF7, DCBLD2, DCK, DCP2, DCPH1, DCTPP1, DDB1, DDOST, DDRGK1, DDX17, DDX3X, DDX5, DDX56, DEK, DET1, DFFA, DGAT2, DGCR8, DHX15, DHX30, DHX9, DIDO1, DLG5, DLX2, DNAJA1, DOLPP1, DONSON, DPP9, DSG2, DST, DUSP1, DVL2, DYNC1H1, DYNC2LI1, DYRK1B, E2F2, E2F7, EAPP, EBP, ECD, ECH1, ECI1, ECT2, EEA1, EEF1B2, EEF2, EEFSEC, EFNB2, EGLN1, EGR1, EHMT1, EIF1, EIF1B, EIF2B5, EIF3I, EIF3K, EIF4A1, EIF4A2, EIF4EBP2, EIF4G1, EIF4G2, EIF5, ELAVL1, ELF1, EMC10, ENO1, ENOX1, ENSA, EP300, EPB41, EPN1, ERBB2, ERC1, ERCC1, ERH, ETF1, ETNK1, ETV5, EVL, FAM131A, FAM50A, FAM53C, FAR1, FBL, FBXL20, FBXO11, FBXO28, FBXO31, FBXO34, FBXO5, FCGR2B, FDFT1, FEM1B, FGD1, FHL1, FKBP4, FLNA, FMC1, FMC1-LUC7L2, FMN1, FNDC3A, FNDC3B, FOXC1, FOXM1, FSTL1, FTL, FUBP3, FUS, FZD1, G3BP1, G3BP2, GANAB, GAPDH, GART, GAS1, GCAT, GDE1, GDI1, GDPD1, GGNBP2, GGT1, GIGYF2, GLO1, GLOD4, GLUL, GMNN, GNAS, GNL3, GOPC, GPATCH8, GPBP1, GPI, GPR107, GPX1, GPX4, GRAMD2A, GSK3A, GSK3B, GSR, GTSE1, GYS1, H1-0, H1-10, H1-2, H1-4, H2AC11, H2AC12, H2AC13, H2AC17, H2AC20, H2AC25, H2AC4, H2AC6, H2AC7, H2AX, H2AZ1, H2BC11, H2BC12, H2BC17, H2BC21, H2BC5, H3C10, H3C12, H3C2, H3C4, H4C2, H4C3, H4C4, H4C5, H4C8, HAPSTR1, HASPIN, HAT1, HCFC1, HDAC9, HDGF, HEATR1, HELLS, HES1, HIF1AN, HINT1, HIPK1, HIPK2, HIRIP3, HMGA1, HMGB2, HMGCS1, HMGXB4, HMMR, HNRNPA0, HNRNPA2B1, HNRNPAB, HNRNPD, HNRNPDL, HNRNPL, HNRNPM, HNRNPU, HNRNPUL1, HOXA10, HOXA3, HOXA5, HOXA9, HS6ST2, HSD3B7, HSP90AA1, HSP90AB1, HSP90B1, HSPA13, HSPA4, HSPA5, HSPA8, HSPA9, HSPH1, HTATSF1, HUNK, HUWE1, HYCC1, IARS1, ID4, IFNAR1, IFRD1, IGF1R, IGF2BP1, IGF2R, IL1RAPL2, ILF2, IMPDH2, IMPG1, INO80, INPP5D, INSIG1, IPO5, IRF2BP2, IRGQ, IRS2, ITM2B, JAGN1, JTB, JUN, JUND, KCNA7, KCTD2, KCTD20, KDELR1, KDM5C, KHDC4, KHDRBS1, KHSRP, KIF11, KIF20B, KIF23, KIF2A, KIF5B, KIF5C, KLHL15, KMT2A, KMT2D, KPNA2, KPNA4, KPNA6, KPNB1, LAG3, LAMC1, LAMP1, LAMP2, LARP1, LARP4, LATS1, LATS2, LBR, LCOR, LDHA, LDHB, LEMD3, LIFR, LIN28B, LIN7C, LMBRD2, LMNB1, LMNB2, LMTK2, LNPEP, LOC112694756, LPCAT1, LPP, LRFN1, LRP3, LRP6, LRRC58, LSM14B, LSM4, LSM5, LUC7L2, MACF1, MAD2L1BP, MAGT1, MAML1, MAPK1, MAPK1IP1L, MARCHF6, MAT2B, MATR3, MAZ, MBNL1, MCL1, MCM3, MCM4, MCM7, MCU, MDK, MDM2, ME2, MEA1, MED1, MED13, MED4, METAP2, METTL16, METTL26, METTL9, MFAP3, MFHAS1, MGAT5, MID1, MIDN, MIEF1, MIER3, MIF, MIS12, MKI67, MLEC, MLF2, MLLT10, MOCS3, MOK, MORF4L1, MORF4L2, MPV17L, MRFAP1L1, MRPL24, MRPL37, MRPL42, MRPS14, MRPS6, MSANTD3-TMEFF1, MSI2, MSN, MT-CO1, MT-CO3, MT-CYB, MT-ND3, MT-ND4, MT-ND4L, MT-ND5, MT-ND6, MTA1, MTDH, MTPAP, MTPN, MYEOV, MYH10, MYL6, NACC1, NACC2, NALF2, NAP1L1, NBDY, NCR3LG1, NDC1, NDE1, NDFIP2, NDUFA8, NDUFAB1, NDUFB11, NDUFB2, NDUFS6, NET1, NF1, NFAT5, NFIA, NFYB, NGDN, NID1, NIPA2, NME1-NME2, NME2, NOL11, NOP56, NOP58, NOTCH2, NPLOC4, NPTN, NR2F2, NR6A1, NRAS, NRXN3, NSD1, NSD3, NSRP1, NUCKS1, NUCLEOLIN, NUDT19, NUFIP2, NUMB, NUP153, NUP155, NUP205, NUP210, NUSAP1, OAZ1, OCRL, ODC1, OGA, OGT, OOEP, OR1F1, OVOL2, P2RY11, P4HB, PABPC1, PABPC1L, PACRG, PACSIN2, PAFAH1B1, PAFAH1B2, PAPOLA, PARP1, PATJ, PCBP1, PCBP2, PCDH15, PCDH7, PCGF2, PCMT1, PCNA, PCNP, PCSK6, PCYT1A, PDIA4, PDXP, PDZD8, PEF1, PFDN1, PFN1, PGAM5, PGK1, PGRMC1, PHB2, PHC3, PHF10, PHF12, PHF6, PHGDH, PHIP, PIM3, PIP5K1A, PKM, PKN2, PKP4, PLD1, PLD3, PLP2, PLPP5, PLS3, PLXDC1, PMAIP1, PMF1, PMF1-BGLAP, PMP22, POFUT1, POGK, POGZ, POLDIP3, POLE3, POLR2A, POLR2J, POLR2L, POLR3E, POMK, POP4, POU2F1, PPAN, PPAN-P2RY11, PPIC, PPIL1, PPM1A, PPP1CB, PPP1CC, PPP1R15B, PPP1R9B, PPP2CA, PPP2R2A, PPP2R5E, PPP6R3, PRC1, PRDX1, PRDX3, PRDX6, PRELID3B, PRICKLE4, PRKAA2, PRKACB, PRKAG1, PRKAR1A, PRKCI, PRKDC, PRPF8, PRPS1, PRRC1, PRRC2B, PRRC2C, PRRT2, PSAP, PSD3, PSMA1, PSMA3, PSMB2, PSMD11, PSMD4, PSME3, PTBP1, PTCH2, PTGES3, PTGFRN, PTMS, PTOV1, PTP4A1, PTPN1, PTPN13, PTPN14, PTPN5, PUM1, PUM2, PYCR2, QRICH1, RAB10, RAB11A, RAB2B, RAB35, RAB5B, RABGGTB, RAC1, RACK1, RAD21, RAD23A, RANBP1, RANGAP1, RASSF3, RAVER2, RBBP6, RBBP7, RBM15, RBM27, RBM42, RBMX, RBSN, RBX1, RC3H1, RCC1, RCN1, RCN2, RFC3, RFLNA, RHOA, RIF1, RILP, RIMOC1, RLIM, RMND5A, RNASE4, RNASEK, RNF114, RNF145, RNF167, RNF187, RNF217, RNF220, RNF225, RNPS1, RPA2, RPL11, RPL12, RPL13, RPL13A, RPL15, RPL17, RPL17-C18orf32, RPL18, RPL21, RPL22, RPL23, RPL23A, RPL27, RPL27A, RPL3, RPL30, RPL35, RPL35A, RPL36, RPL37, RPL37A, RPL38, RPL39, RPL4, RPL5, RPL7A, RPL8, RPLP1, RPLP2, RPS10, RPS10-NUDT3, RPS11, RPS12, RPS13, RPS14, RPS15A, RPS16, RPS19, RPS2, RPS20, RPS21, RPS23, RPS24, RPS25, RPS27, RPS29, RPS3, RPS3A, RPS4X, RPS5, RPS6, RPS8, RPSA, RRM1, RSL1D1, RTN4, RYBP, S100PBP, SACK1E, SACS, SAMD4B, SAP18, SAR1A, SARAF, SAT1, SBNO1, SCAF4, SCAMP2, SCAPER, SCD, SCML2, SCRN1, SDC2, SDC4, SDE2, SEC22B, SEC23B, SEC31A, SEL1L, SELENOW, SEMA6A, SENP5, SERF2, SERINC1, SESN3, SETD1A, SETD1B, SETD2, SETD5, SF1, SF3A1, SF3B3, SFPQ, SFRP1, SFXN1, SFXN4, SGPP1, SGPP2, SGTA, SH3BP1, SIGLEC11, SIGMAR1, SKA2, SKI, SKIC3, SKP1, SLBP, SLC16A1, SLC1A5, SLC23A2, SLC25A3, SLC25A36, SLC25A44, SLC25A5, SLC26A2, SLC29A1, SLC30A7, SLC38A2, SLC39A14, SLC3A2, SLC47A1, SLC5A3, SLC7A1, SLC7A2, SLC9A6, SLF2, SLFN11, SLIT2, SMAD3, SMAD7, SMAD9, SMARCC1, SMC1A, SMC4, SMG1, SMIM13, SMNDC1, SND1, SNIP1, SNORC, SNRPB, SNRPD3, SNX12, SNX2, SNX27, SNX3, SNX5, SOD1, SON, SORT1, SOS2, SOX4, SP1, SPACA6, SPAG5, SPC24, SPDYA, SPEN, SPIN1, SPINT2, SPPL3, SPTLC1, SQSTM1, SREBF2, SRM, SRRM2, SRRT, SRSF1, SRSF2, SRSF5, SSR1, ST3GAL1, ST8SIA2, STARD7, STAU1, STK24, STMN1, STRAP, SUPT5H, SURF4, SUV39H1, SUZ12, SYCP2L, SYNCRIP, SYNGR2, SZRD1, TAF15, TAF1D, TAGLN2, TAOK1, TARS1, TBC1D14, TBCE, TCEAL4, TCF4, TENM3, TERF2IP, TES, TFAM, TFRC, THADA, TIMM13, TIMM21, TJP1, TLE3, TLE5, TM9SF2, TM9SF3, TMBIM6, TMED2, TMED9, TMEFF1, TMEM106C, TMEM123, TMEM147, TMEM167A, TMEM175, TMEM181, TMEM184B, TMEM209, TMEM248, TMEM33, TMEM41A, TMEM59, TMOD3, TMPO, TMTC3, TNFRSF10B, TNFRSF10D, TNKS, TNPO1, TNPO2, TOB1, TOMM20, TOMM6, TOP2A, TOR1AIP2, TP53BP2, TPT1, TPTEP2-CSNK1E, TRA2A, TRA2B, TRIB1, TRIM28, TRIO, TRIR, TRMT112, TRRAP, TSC22D3, TSNAX, TSPAN3, TSPAN7, TSPYL1, TSR1, TTC33, TTYH3, TUBA1B, TUBA1C, TXLNA, TXN, TYW3, U2AF2, U2SURP, UBA1, UBA2, UBA52, UBALD1, UBAP2L, UBB, UBC, UBE2R2, UBE3C, UBE4A, UBL5, UBQLN1, UBR7, UBXN4, UBXN7, UCHL1, UCK2, UHRF1, ULK3, UNG, UQCRC2, UQCRQ, URB1, URI1, USP1, USP11, USP22, USP33, UTP18, UTP20, UTY, VDAC3, VHL, VIM, VKORC1L1, VMA21, VPS26A, WAC, WASL, WDR26, WDR43, WDR82, WEE1, WNK1, WSB1, WTAP, XBP1, XPO1, XPO5, XRCC1, YEATS4, YIPF1, YWHAB, YWHAE, YWHAG, ZBED6, ZBTB10, ZBTB18, ZBTB33, ZC3H11A, ZC3HAV1, ZCCHC8, ZDHHC3, ZFAND5, ZFP36L2, ZFR, ZFX, ZFYVE16, ZIC2, ZKSCAN1, ZKSCAN8, ZMPSTE24, ZMYM3, ZNF106, ZNF146, ZNF337, ZNF428, ZNF483, ZNF503, ZNF507, ZNF536, ZNF566, ZNF585B, ZNF664, ZNF703, ZNF711, ZNF850, ZNHIT6

Column: 41598_2020_72905_MOESM4_ESM.xlsx-RCAS-Unnamed_2
Caption: Supplementary Table 2
Genes (277): ACTB, ACTN4, AGBL5, AIM2, ALOXE3, AMDHD2, ANKRD30BL, ANKS6, ANP32A, AOC2, APBB2, APLP2, ARF1, ARHGDIA, ARHGEF4, ARL6IP1, ARMH4, ARRB1, ATP1B1, ATP2A2, ATP5F1B, ATP6V0C, BACC1, BAZ2A, BEX3, BMERB1, BMPR1A, BSG, BUB3, C12orf57, CADM1, CALM2, CALM3, CALR, CANX, CAPNS1, CCAR1, CCNB1IP1, CCNI, CCR3, CD276, CD68, CDC25B, CDHR5, CDK16, CDK4, CDKN2A, CFAP92, CFL1, CHM, CKB, CLASP2, COX6B1, COX8A, CROCC, CST3, CYB5R3, DDX17, DECR2, DET1, DPP9, EEF1B2, EEF2, EEFSEC, EHMT1, EIF1, EIF2B5, EIF4A1, EIF4A2, EIF4G1, EIF4G2, EIF5A, EIF5AL1, ENO1, EPN1, ERC1, ERCC1, EVL, FBXO31, FKBP4, FKBP8, FMC1, FMC1-LUC7L2, FRMPD4, FUS, GANAB, GLO1, GNAS, GNL3, GPI, GRAMD2A, GRID2, GSK3A, GSPT1, GYS1, H1-10, H1-2, H3C2, H4C3, HDGF, HIPK2, HMGA1, HNRNPA0, HNRNPA2B1, HNRNPD, HNRNPL, HNRNPUL1, HSP90AB1, HSPA8, HSPA9, HUWE1, IGF2BP1, IL1RAPL2, IMPG1, INPP5D, JUN, JUND, KCNA7, KCTD2, KHDC4, KHDRBS1, KHSRP, KIF5C, LAG3, LARP4, LATS2, LUC7L2, MARCKSL1, MAZ, MCM7, MDK, METTL26, MIF, MIPEP, MLF2, MPV17L, MRPL24, MRPL4, MT-CO3, MT-CYB, MT-ND3, MT-ND4, MT-ND4L, MT-ND5, MT-ND6, MYEOV, MYL6, NCSTN, NME4, NOP56, NOP58, NR6A1, NUCKS1, NUCLEOLIN, OR1F1, P2RY11, PABPC1, PACRG, PATJ, PCBP2, PCDH15, PCGF2, PDXP, PFN1, PHB2, PKM, PLD1, PLD3, PLK1, PLP2, POLDIP3, POLR2A, POLR2E, POLR3E, PPAN, PPAN-P2RY11, PPP1R9B, PPP2R1A, PRICKLE4, PRKDC, PRRT2, PSMD11, PSME3, PTBP1, PTCH2, PTMS, PTPN5, PUM1, RABGGTB, RACK1, RAD23A, RBMX, RCC1, RCN1, RNASEK, RNF167, RNF187, RPL12, RPL13, RPL13A, RPL17, RPL17-C18orf32, RPL18A, RPL21, RPL23, RPL23A, RPL3, RPL37, RPL37A, RPL38, RPL4, RPL5, RPL7A, RPLP2, RPS10, RPS10-NUDT3, RPS11, RPS12, RPS13, RPS16, RPS2, RPS20, RPS23, RPS3, RPS3A, RPS6, RPS8, RPSA, SAMD4B, SCD, SEC31A, SERF2, SF1, SF3B3, SFPQ, SFRP1, SGPP2, SGTA, SH3BP1, SIGLEC11, SIGMAR1, SLC1A5, SLC25A39, SLC29A1, SLC47A1, SMARCC1, SMARCD1, SMC1A, SNRPB, SNX27, SOS2, SRRM2, ST3GAL1, STMN1, STRAP, STRN4, SULT6B1, SYCP2L, TAF15, TAF1D, TAGLN2, TMBIM6, TMEM175, TNPO2, TOMM6, TRIM28, TRIR, TSPAN3, TSPYL1, TSR1, U2AF2, UBA1, UCHL1, WDR43, YWHAE, ZNF703, ZYX

Column: 41598_2020_72905_MOESM4_ESM.xlsx-RCAS-Unnamed_3
Caption: Supplementary Table 2
Genes (318): ACTB, ACTG1, ACTN4, AGBL5, AIM2, AKT2, ALDOA, ALOXE3, ANG, ANKRD30BL, ANKRD34A, ANP32A, AOC2, APBB2, APLP2, APP, ARAP1, ARF1, ARF5, ARHGDIA, ARHGEF4, ARMH4, ARRB1, ATP1B1, ATP5F1B, ATP6V0B, B4GALT2, BAZ2A, BCAS3, BEX3, BMERB1, BSG, BTF3, BUB3, C12orf57, C1QBP, CACNA1A, CACNA2D4, CALM2, CALR, CANX, CCAR1, CCNB1IP1, CCR3, CCT3, CD68, CD81, CDHR5, CDKN2A, CEBPE, CFAP418, CFL1, CHD4, CHM, CKB, CLASP2, CLDN16, COBLL1, COX8A, CROCC, CTC1, CTNNB1, CYTH1, DDOST, DDX17, DEK, DET1, DPP9, EEF1B2, EEF2, EEFSEC, EHMT1, EIF2B5, EIF4A1, EIF4A2, EIF4G1, EIF4G2, ELF1, ENO1, ENOX1, EPN1, ERCC1, EVL, FAM131A, FANCA, FBL, FBXO31, FCGR2B, FKBP4, FLYWCH1, FMC1, FMC1-LUC7L2, FMN1, FRMPD4, FSCN3, FUS, GLO1, GNAS, GNL3, GPI, GRAMD2A, GRID2, GYS1, H1-10, H1-2, H1-4, H2BC11, H2BC12, H2BC21, H2BC5, H3C2, H4C2, H4C3, H4C4, H4C5, H4C8, HDAC9, HDGF, HIPK2, HMGA1, HNRNPA0, HNRNPA2B1, HNRNPUL1, HSP90AA1, HSPA8, HSPA9, IL1RAPL2, IMPG1, INPP5D, JAZF1, JUN, JUND, KCNA7, KCTD2, KDELR1, KHDC4, KHSRP, KIF5C, KPNA4, LARP4, LDHB, LENG8, LMNB1, LOC112694756, LRP3, LRRC58, LSM4, LUC7L2, LYRM7, MARCHF6, MATR3, MAZ, MCM7, METTL26, MIF, MOK, MORF4L1, MPV17L, MRPL24, MT-ATP6, MT-ATP8, MT-CO1, MT-CO2, MT-CO3, MT-CYB, MT-ND3, MT-ND4, MT-ND4L, MT-ND5, MT-ND6, MYEOV, NAP1L1, NDUFS7, NME1-NME2, NME2, NOP56, NOP58, NR6A1, NRXN3, NUCKS1, NUCLEOLIN, OAZ1, OR1F1, OVOL2, P2RY11, PABPC4, PACRG, PATJ, PCDH15, PCGF2, PDGFC, PFN1, PHB2, PKM, PLD1, PLD3, PLS3, PLXDC1, PMAIP1, POLDIP3, POLR3E, PPAN, PPAN-P2RY11, PREB, PRRT2, PSAP, PSME3, PTCH2, PTPN5, PUM1, RABGGTB, RACK1, RAD23A, RBBP7, RBFOX1, RBMX, RCC1, RCN1, RNASE11, RNASE4, RPL12, RPL13, RPL13A, RPL17, RPL17-C18orf32, RPL21, RPL22, RPL23, RPL23A, RPL3, RPL35, RPL36, RPL37, RPL37A, RPL38, RPL39, RPL4, RPL5, RPL7A, RPL8, RPLP1, RPLP2, RPS10, RPS10-NUDT3, RPS11, RPS12, RPS13, RPS14, RPS16, RPS19, RPS2, RPS21, RPS23, RPS24, RPS25, RPS27, RPS29, RPS3, RPS3A, RPS4X, RPS5, RPS6, RPS8, RPSA, SAMD4B, SCD, SEC31A, SENP5, SF3B3, SFPQ, SFRP1, SGPP2, SGTA, SIGLEC11, SIGMAR1, SLC1A5, SLC32A1, SLC38A2, SLC47A1, SMARCC1, SMC1A, SNRPB, SNX27, SNX5, SOD1, SOS2, SPINT2, SPPL3, SRRM2, ST3GAL1, STIP1, STMN1, STUB1, SULT6B1, SYCP2L, TAF15, TAF1D, TAGLN2, TMBIM6, TMEM175, TNPO2, TPT1, TRIR, TRRAP, TSPAN3, TSR1, TUBA1B, TUBA1C, U2AF2, UBB, UCHL1, USP15, UTY, WDR43, YWHAE, ZNF536, ZNF703, ZNF711
